Paper: PMC12193027
Gene lists read by software from the paper's tables and supplementary files (Rummagene). Names were converted to human gene symbols, whatever the organism studied; row order is not kept.

Column: ijms-26-05888.nxml-Table_1-Gene
Genes (9): GLI1, GLI2, GLI3, HHAT, HR, PTCH1, PTCH2, SHH, SUFU

Column: ijms-26-05888.nxml-Table_3-Gene
Genes (7): GLI1, GLI2, GLI3, HHAT, PTCH1, PTCH2, SHH

Column: ijms-26-05888.nxml-Table_4-GeneID
Genes (7): GLI1, GLI2, GLI3, HHAT, PTCH1, SHH, SUFU
